Paper: PMC10940668 (part 2 of 2)
Source: Rummagene, which extracts columns of genes from supplementary tables. Genes are given as human symbols even where the study used another organism, and not in the table's order.

Column: 41598_2024_56391_MOESM2_ESM.xlsx-Table_S1-Unnamed_54
Genes (36): ACY1, AHCY, CYP11A1, CYP11B1, CYP11B2, CYP17A1, CYP19A1, CYP1B1, CYP21A2, CYP24A1, CYP26B1, CYP26C1, CYP27A1, CYP27B1, CYP2R1, CYP2U1, CYP4F22, CYP7B1, FDX1, FDX2, FDXR, FMO3, GCLC, GCLM, GGT1, GSS, MAOA, MAT1A, MC2R, OPLAH, POMC, SLC35D1, TBXAS1, TPMT, UGT1A1, UGT1A4

Column: 41598_2024_56391_MOESM2_ESM.xlsx-Table_S1-Unnamed_55
Genes (86): AGO1, AGO2, AGO3, AGO4, AKT1, AKT2, AKT3, COX11, COX14, COX16, COX18, COX20, COX4I1, COX5A, COX5B, COX6A1, COX6B1, COX6C, COX7A2L, COX7B, COX7C, COX8A, COXFA4, CYCS, DDIT4, G6PD, GLS, GLS2, GPI, GPX2, GSR, LAMTOR1, LAMTOR2, LAMTOR3, LAMTOR4, LAMTOR5, LRPPRC, MLST8, MOV10, MT-CO1, MT-CO2, MT-CO3, MTOR, PRDX1, PRDX2, PRDX5, PRKAA1, PRKAA2, PRKAB1, PRKAB2, PRKAG1, PRKAG2, PRKAG3, PTEN, RHEB, RPTOR, RRAGA, RRAGB, RRAGC, RRAGD, RRM2B, SCO1, SCO2, SESN1, SESN2, SESN3, SFN, SLC38A9, SURF1, TACO1, TIGAR, TNRC6A, TNRC6B, TNRC6C, TP53, TP63, TSC1, TSC2, TXN, TXNRD1, YWHAB, YWHAE, YWHAG, YWHAH, YWHAQ, YWHAZ

Column: 41598_2024_56391_MOESM2_ESM.xlsx-Table_S1-Unnamed_56
Genes (7): AKR1B1, ALDH1A1, ALDOB, GLYCTK, KHK, SORD, TKFC

Column: 41598_2024_56391_MOESM2_ESM.xlsx-Table_S1-Unnamed_57
Genes (34): ALDOB, ARSB, DCXR, EPM2A, G6PC1, G6PC3, GAA, GALNS, GBE1, GLB1, GNS, GUSB, GYG1, GYG2, GYS1, GYS2, HGSNAT, HYAL1, IDS, IDUA, KHK, LCT, NAGLU, NHLRC1, PPP1R3C, RPIA, RPS27A, SGSH, SI, SLC37A4, TALDO1, UBA52, UBB, UBC

Column: 41598_2024_56391_MOESM2_ESM.xlsx-Table_S1-Unnamed_58
Genes (244): ABCA3, ABCD4, ACACA, ACAN, ACY1, ADAMTS1, ADAMTS10, ADAMTS12, ADAMTS13, ADAMTS14, ADAMTS15, ADAMTS16, ADAMTS17, ADAMTS18, ADAMTS19, ADAMTS2, ADAMTS20, ADAMTS3, ADAMTS4, ADAMTS5, ADAMTS6, ADAMTS7, ADAMTS8, ADAMTS9, ADAMTSL1, ADAMTSL2, ADAMTSL3, ADAMTSL4, ADAMTSL5, AGRN, AHCY, ALDOB, ALG1, ALG11, ALG12, ALG13, ALG14, ALG2, ALG3, ALG6, ALG8, ALG9, AMN, ARSB, B3GALT6, B3GAT3, B3GLCT, B4GALT1, B4GALT7, B4GAT1, BCAN, BGN, BTD, C1GALT1, C1GALT1C1, CBLIF, CD320, CFP, CHST14, CHST3, CHST6, CHSY1, CSF2RA, CSF2RB, CSPG4, CSPG5, CTSA, CUBN, CYP11A1, CYP11B1, CYP11B2, CYP17A1, CYP19A1, CYP1B1, CYP21A2, CYP24A1, CYP26B1, CYP26C1, CYP27A1, CYP27B1, CYP2R1, CYP2U1, CYP4F22, CYP7B1, DAG1, DCN, DCXR, DHDDS, DOLK, DPAGT1, DPM1, DPM2, DPM3, EPM2A, EXT1, EXT2, FDX1, FDX2, FDXR, FMO3, FMOD, G6PC1, G6PC3, GAA, GALE, GALK1, GALNS, GALNT12, GALNT3, GALT, GBE1, GCLC, GCLM, GFPT1, GGT1, GLB1, GNE, GNS, GPC1, GPC2, GPC3, GPC4, GPC5, GPC6, GSS, GUSB, GYG1, GYG2, GYS1, GYS2, HEXA, HEXB, HGSNAT, HLCS, HSPG2, HYAL1, IDH1, IDS, IDUA, KERA, KHK, LARGE1, LCT, LFNG, LMBRD1, LUM, MAN1B1, MAOA, MAT1A, MC2R, MCCC1, MCCC2, MGAT2, MMAA, MMAB, MMACHC, MMADHC, MMUT, MOGS, MPDU1, MPI, MTR, MTRR, MUC1, MUC12, MUC13, MUC15, MUC16, MUC17, MUC20, MUC21, MUC3A, MUC4, MUC5AC, MUC5B, MUC6, MUC7, MUCL1, NAGLU, NCAN, NEU1, NHLRC1, NOTCH1, NOTCH2, NOTCH3, NOTCH4, NUS1, OGN, OMD, OPLAH, PAH, PAPSS2, PC, PCCA, PCCB, PGM1, PMM2, POMC, POMGNT1, POMT1, POMT2, PPP1R3C, PRELP, RFT1, RPIA, RPS27A, SBSPON, SDC1, SDC2, SDC3, SDC4, SEMA5A, SEMA5B, SFTPA1, SFTPA2, SFTPB, SFTPC, SFTPD, SGSH, SI, SLC26A2, SLC34A2, SLC35D1, SLC37A4, SPON1, SPON2, SRD5A3, ST3GAL3, TALDO1, TBXAS1, TCN2, THBS1, THBS2, THSD1, THSD4, THSD7A, THSD7B, TPMT, UBA52, UBB, UBC, UGT1A1, UGT1A4, VCAN

Column: 41598_2024_56391_MOESM2_ESM.xlsx-Table_S1-Unnamed_59
Genes (29): ABCA3, ADA2, ADGRF5, ADORA2A, ADORA2B, ADRA2A, ADRA2C, CCDC59, CKAP4, CSF2RA, CSF2RB, CTSH, DMBT1, GATA6, LMCD1, NAPSA, P2RY2, PGA3, PGA4, PGA5, SFTPA1, SFTPA2, SFTPB, SFTPC, SFTPD, SLC34A1, SLC34A2, TTF1, ZDHHC2

Column: 41598_2024_56391_MOESM2_ESM.xlsx-Table_S1-Unnamed_60
Genes (9): ABCA3, CSF2RA, CSF2RB, SFTPA1, SFTPA2, SFTPB, SFTPC, SFTPD, SLC34A2

Column: 41598_2024_56391_MOESM2_ESM.xlsx-Table_S1-Unnamed_61
Genes (7): CSF2RA, CSF2RB, SFTPA1, SFTPA2, SFTPB, SFTPC, SFTPD

Column: 41598_2024_56391_MOESM2_ESM.xlsx-Table_S1-Unnamed_62
Genes (48): AGRN, AKR1B10, AKR1C1, AKR1C3, AKR1C4, APOA1, APOA2, APOA4, APOB, APOC2, APOC3, APOE, APOM, BCO1, BCO2, CLPS, GPC1, GPC2, GPC3, GPC4, GPC5, GPC6, GPIHBP1, HSPG2, LDLR, LPL, LRAT, LRP1, LRP10, LRP12, LRP2, LRP8, PLB1, PNLIP, RBP1, RBP2, RBP4, RDH11, RETSAT, SDC1, SDC2, SDC3, SDC4, TTPA, TTR, UBIAD1, VKORC1, VKORC1L1

Column: 41598_2024_56391_MOESM2_ESM.xlsx-Table_S1-Unnamed_63
Genes (31): BSG, DLAT, DLD, GLO1, GSTZ1, HAGH, LDHA, LDHAL6A, LDHAL6B, LDHB, LDHC, ME1, MPC1, MPC2, PDHA1, PDHA2, PDHB, PDHX, PDK1, PDK2, PDK3, PDK4, PDP1, PDP2, PDPR, PPARD, RXRA, SLC16A1, SLC16A3, SLC16A8, VDAC1

Column: 41598_2024_56391_MOESM2_ESM.xlsx-Table_S1-Unnamed_64
Genes (92): AAAS, ADPGK, ALDOA, ALDOB, ALDOC, BPGM, ENO1, ENO2, ENO3, FBP1, FBP2, G6PC1, G6PC2, G6PC3, GAPDH, GAPDHS, GCK, GCKR, GNPDA1, GNPDA2, GOT1, GOT2, GPI, HK1, HK2, HK3, MDH1, MDH2, NDC1, NUP107, NUP133, NUP153, NUP155, NUP160, NUP188, NUP205, NUP210, NUP214, NUP35, NUP37, NUP42, NUP43, NUP50, NUP54, NUP58, NUP62, NUP85, NUP88, NUP93, NUP98, PC, PCK1, PCK2, PFKFB1, PFKFB2, PFKFB3, PFKFB4, PFKL, PFKM, PFKP, PGAM1, PGAM2, PGK1, PGK2, PGM2L1, PGP, PKLR, PKM, POM121, POM121C, PPP2CA, PPP2CB, PPP2R1A, PPP2R1B, PPP2R5D, PRKACA, PRKACB, PRKACG, RAE1, RANBP2, SEC13, SEH1L, SLC25A1, SLC25A10, SLC25A11, SLC25A12, SLC25A13, SLC37A1, SLC37A2, SLC37A4, TPI1, TPR

Column: 41598_2024_56391_MOESM2_ESM.xlsx-Table_S1-Unnamed_65
Genes (11): CKB, CKM, CKMT1A, CKMT1B, CKMT2, GAMT, GATM, SLC6A11, SLC6A12, SLC6A7, SLC6A8

Column: 41598_2024_56391_MOESM2_ESM.xlsx-Table_S1-Unnamed_66
Genes (373): AADAT, AANAT, AASS, ACAD8, ACADSB, ACAT1, ACMSD, ADI1, ADO, AFMID, AGMAT, AGXT, AGXT2, AHCY, AIMP1, AIMP2, ALDH18A1, ALDH4A1, ALDH6A1, ALDH7A1, ALDH9A1, AMD1, AMDHD1, AMT, APIP, ARG1, ARG2, ASL, ASMT, ASNS, ASPA, ASPG, ASPNAT, ASRGL1, ASS1, AUH, AZIN1, AZIN2, BBOX1, BCAT1, BCAT2, BCKDHA, BCKDHB, BCKDK, BHMT, BHMT2, CARNMT1, CARNS1, CBS, CDO1, CGA, CHDH, CKB, CKM, CKMT1A, CKMT1B, CKMT2, CPS1, CRYM, CSAD, CTH, DAO, DARS1, DBH, DBT, DCT, DDC, DDO, DHTKD1, DIO1, DIO2, DIO3, DLAT, DLD, DLST, DMGDH, DUOX1, DUOX2, ECHS1, EEF1E1, EEFSEC, ENOPH1, EPRS1, ETHE1, FAH, FAU, FOLH1, FTCD, GADL1, GAMT, GATM, GCAT, GCDH, GCSH, GLDC, GLS, GLS2, GLUD1, GLUD2, GLUL, GNMT, GOT1, GOT2, GPT, GPT2, GRHPR, GSR, GSTZ1, HAAO, HAL, HAO1, HDC, HGD, HIBADH, HIBCH, HNMT, HOGA1, HPD, HSD17B10, HYKK, IARS1, IDO1, IDO2, IL4I1, INMT, IVD, IYD, KARS1, KMO, KYAT1, KYAT3, KYNU, LARS1, LIAS, LIPT1, LIPT2, MARS1, MAT1A, MCCC1, MCCC2, MPST, MRI1, MTAP, MTR, MTRR, NAALAD2, NAGS, NDUFAB1, NMRAL1, NNMT, NQO1, OAT, OAZ1, OAZ2, OAZ3, OCA2, ODC1, OGDH, OTC, PAH, PAOX, PAPSS1, PAPSS2, PCBD1, PDHA1, PDHA2, PDHB, PDHX, PHGDH, PHYKPL, PIPOX, PNMT, PPM1K, PRODH, PRODH2, PSAT1, PSMA1, PSMA2, PSMA3, PSMA4, PSMA5, PSMA6, PSMA7, PSMA8, PSMB1, PSMB10, PSMB11, PSMB2, PSMB3, PSMB4, PSMB5, PSMB6, PSMB7, PSMB8, PSMB9, PSMC1, PSMC2, PSMC3, PSMC4, PSMC5, PSMC6, PSMD1, PSMD10, PSMD11, PSMD12, PSMD13, PSMD14, PSMD2, PSMD3, PSMD4, PSMD5, PSMD6, PSMD7, PSMD8, PSMD9, PSME1, PSME2, PSME3, PSME4, PSMF1, PSPH, PSTK, PXMP2, PYCR1, PYCR2, PYCR3, QARS1, QDPR, RARS1, RIDA, RIMKLA, RIMKLB, RPL10, RPL10A, RPL10L, RPL11, RPL12, RPL13, RPL13A, RPL14, RPL15, RPL17, RPL18, RPL18A, RPL19, RPL21, RPL22, RPL22L1, RPL23, RPL23A, RPL24, RPL26, RPL26L1, RPL27, RPL27A, RPL28, RPL29, RPL3, RPL30, RPL31, RPL32, RPL34, RPL35, RPL35A, RPL36, RPL36A, RPL36AL, RPL37, RPL37A, RPL38, RPL39, RPL39L, RPL3L, RPL4, RPL41, RPL5, RPL6, RPL7, RPL7A, RPL8, RPL9, RPLP0, RPLP1, RPLP2, RPS10, RPS11, RPS12, RPS13, RPS14, RPS15, RPS15A, RPS16, RPS17, RPS18, RPS19, RPS2, RPS20, RPS21, RPS23, RPS24, RPS25, RPS26, RPS27, RPS27A, RPS27L, RPS28, RPS29, RPS3, RPS3A, RPS4X, RPS4Y1, RPS4Y2, RPS5, RPS6, RPS7, RPS8, RPS9, RPSA, SARDH, SARS1, SAT1, SCLY, SDS, SDSL, SECISBP2, SEM1, SEPHS2, SEPSECS, SERINC1, SERINC2, SERINC3, SERINC4, SERINC5, SHMT1, SLC25A10, SLC25A12, SLC25A13, SLC25A15, SLC25A2, SLC25A21, SLC25A44, SLC36A4, SLC3A2, SLC44A1, SLC45A2, SLC5A5, SLC6A11, SLC6A12, SLC6A7, SLC6A8, SLC7A5, SMOX, SMS, SQOR, SRM, SRR, SUOX, TAT, TDO2, TH, TMLHE, TPH1, TPH2, TPO, TSHB, TST, TSTD1, TXN2, TXNRD1, TYR, TYRP1, UBA52, UROC1

Column: 41598_2024_56391_MOESM2_ESM.xlsx-Table_S1-Unnamed_67
Genes (293): AAAS, ABCC5, ACAN, ADPGK, AGL, AGRN, AKR1A1, AKR1B1, ALDH1A1, ALDOA, ALDOB, ALDOC, ARSB, B3GALT1, B3GALT2, B3GALT4, B3GALT5, B3GALT6, B3GAT1, B3GAT2, B3GAT3, B3GNT2, B3GNT3, B3GNT4, B3GNT7, B4GALNT2, B4GALT1, B4GALT2, B4GALT3, B4GALT4, B4GALT5, B4GALT6, B4GALT7, B4GAT1, BCAN, BGN, BPGM, CALM1, CD44, CEMIP, CHP1, CHPF, CHPF2, CHST1, CHST11, CHST12, CHST13, CHST14, CHST15, CHST2, CHST3, CHST5, CHST6, CHST7, CHST9, CHSY1, CHSY3, CRYL1, CSGALNACT1, CSGALNACT2, CSPG4, CSPG5, DCN, DCXR, DERA, DSE, DSEL, ENO1, ENO2, ENO3, EPM2A, EXT1, EXT2, FBP1, FBP2, FMOD, FUT1, FUT2, FUT3, FUT4, FUT5, FUT6, FUT7, FUT9, G6PC1, G6PC2, G6PC3, G6PD, GAA, GALE, GALK1, GALNS, GALT, GAPDH, GAPDHS, GBE1, GCK, GCKR, GLB1, GLB1L, GLCE, GLYCTK, GNPDA1, GNPDA2, GNS, GOT1, GOT2, GPC1, GPC2, GPC3, GPC4, GPC5, GPC6, GPI, GUSB, GYG1, GYG2, GYS1, GYS2, HAS1, HAS2, HAS3, HEXA, HEXB, HGSNAT, HK1, HK2, HK3, HMMR, HPSE, HPSE2, HS2ST1, HS3ST1, HS3ST2, HS3ST3A1, HS3ST3B1, HS3ST4, HS3ST5, HS3ST6, HS6ST1, HS6ST2, HS6ST3, HSPG2, HYAL1, HYAL2, HYAL3, IDS, IDUA, KERA, KHK, LALBA, LUM, LYVE1, MAN2B1, MAN2B2, MAN2C1, MANBA, MDH1, MDH2, NAGLU, NCAN, NDC1, NDST1, NDST2, NDST3, NDST4, NHLRC1, NUP107, NUP133, NUP153, NUP155, NUP160, NUP188, NUP205, NUP210, NUP214, NUP35, NUP37, NUP42, NUP43, NUP50, NUP54, NUP58, NUP62, NUP85, NUP88, NUP93, NUP98, OGN, OMD, PAPSS1, PAPSS2, PC, PCK1, PCK2, PFKFB1, PFKFB2, PFKFB3, PFKFB4, PFKL, PFKM, PFKP, PGAM1, PGAM2, PGD, PGK1, PGK2, PGLS, PGM1, PGM2, PGM2L1, PGP, PHKA1, PHKA2, PHKB, PHKG1, PHKG2, PKLR, PKM, POFUT3, POFUT4, POM121, POM121C, PPP1R3C, PPP2CA, PPP2CB, PPP2R1A, PPP2R1B, PPP2R5D, PRELP, PRKACA, PRKACB, PRKACG, PRPS1, PRPS1L1, PRPS2, PYGB, PYGL, PYGM, RAE1, RANBP2, RBKS, RHCE, RHD, RPE, RPEL1, RPIA, RPS27A, SDC1, SDC2, SDC3, SDC4, SEC13, SEH1L, SGSH, SHPK, SLC25A1, SLC25A10, SLC25A11, SLC25A12, SLC25A13, SLC26A1, SLC26A2, SLC2A1, SLC35B2, SLC35B3, SLC35D2, SLC37A1, SLC37A2, SLC37A4, SLC9A1, SORD, ST3GAL1, ST3GAL2, ST3GAL3, ST3GAL4, ST3GAL6, ST6GALNAC6, STAB2, TALDO1, TKFC, TKT, TPI1, TPR, UBA52, UBB, UBC, UGP2, UST, VCAN, XYLB, XYLT1, XYLT2

Column: 41598_2024_56391_MOESM2_ESM.xlsx-Table_S1-Unnamed_68
Genes (55): ACO2, ADHFE1, BSG, CS, D2HGDH, DLAT, DLD, DLST, FAHD1, FH, GLO1, GSTZ1, HAGH, IDH2, IDH3A, IDH3B, IDH3G, L2HGDH, LDHA, LDHAL6A, LDHAL6B, LDHB, LDHC, MDH2, ME1, ME2, ME3, MPC1, MPC2, NNT, OGDH, PDHA1, PDHA2, PDHB, PDHX, PDK1, PDK2, PDK3, PDK4, PDP1, PDP2, PDPR, PPARD, RXRA, SDHA, SDHB, SDHC, SDHD, SLC16A1, SLC16A3, SLC16A8, SUCLA2, SUCLG1, SUCLG2, VDAC1

Column: 41598_2024_56391_MOESM2_ESM.xlsx-Table_S1-Unnamed_69
Genes (10): AACS, ACAT1, ACSS3, BDH1, BDH2, HMGCL, HMGCLL1, HMGCS2, OXCT1, OXCT2

Column: 41598_2024_56391_MOESM2_ESM.xlsx-Table_S1-Unnamed_70
Genes (669): A1CF, AAAS, ADAR, ADARB1, ADAT1, ADAT2, ADAT3, AKT1, ALKBH8, ALYREF, ANP32A, APOBEC1, APOBEC2, APOBEC3A, APOBEC3B, APOBEC3C, APOBEC3H, APOBEC4, AQR, BCAS2, BMS1, BOP1, BUD23, BUD31, BYSL, C1D, CASC3, CCAR1, CCNH, CD2BP2, CDC40, CDC5L, CDK7, CDKAL1, CHERP, CHTOP, CLNS1A, CLP1, CNOT1, CNOT10, CNOT11, CNOT12, CNOT2, CNOT3, CNOT4, CNOT6, CNOT6L, CNOT7, CNOT8, CNOT9, CPSF1, CPSF2, CPSF3, CPSF4, CPSF7, CRNKL1, CSNK1D, CSNK1E, CSTF1, CSTF2, CSTF2T, CSTF3, CTNNBL1, CTU1, CTU2, CWC15, CWC22, CWC25, CWC27, DCAF13, DCP1A, DCP1B, DCP2, DCPS, DDX1, DDX20, DDX21, DDX23, DDX39A, DDX39B, DDX42, DDX46, DDX47, DDX49, DDX5, DDX52, DDX6, DHX15, DHX16, DHX37, DHX38, DHX9, DIMT1, DIS3, DKC1, DNAJC8, DUS2, EBNA1BP2, EDC3, EDC4, EFTUD2, EIF4A1, EIF4A2, EIF4A3, EIF4B, EIF4E, EIF4G1, ELAC2, ELAVL1, ELAVL2, EMG1, EPRS1, ERCC2, ERCC3, ERI1, ETF1, EXOSC1, EXOSC10, EXOSC2, EXOSC3, EXOSC4, EXOSC5, EXOSC6, EXOSC7, EXOSC8, EXOSC9, FAU, FBL, FCF1, FIP1L1, FTSJ1, FTSJ3, FUS, FYTTD1, GAR1, GCFC2, GEMIN2, GEMIN4, GEMIN5, GEMIN6, GEMIN7, GEMIN8, GLE1, GNL3, GPKOW, GSPT1, GSPT2, GTF2F1, GTF2F2, GTF2H1, GTF2H2, GTF2H3, GTF2H4, GTF2H5, GTPBP3, HBS1L, HEATR1, HNRNPA0, HNRNPA1, HNRNPA2B1, HNRNPA3, HNRNPC, HNRNPD, HNRNPF, HNRNPH1, HNRNPH2, HNRNPK, HNRNPL, HNRNPM, HNRNPR, HNRNPU, HNRNPUL1, HSD17B10, HSPA1A, HSPA8, HSPB1, IGF2BP1, IGF2BP2, IGF2BP3, IMP3, IMP4, ISG20L2, ISY1, KHSRP, KRR1, LAGE3, LAS1L, LCMT2, LSM1, LSM10, LSM11, LSM2, LSM3, LSM4, LSM5, LSM6, LSM7, LSM8, LTV1, LUZP4, MAGOH, MAGOHB, MAPK11, MAPK14, MAPKAPK2, METTL1, METTL14, METTL3, MNAT1, MPHOSPH10, MPHOSPH6, MRM1, MRM2, MRM3, MTERF4, MTO1, MTREX, NAT10, NCBP1, NCBP2, NDC1, NHP2, NIP7, NOB1, NOC4L, NOL11, NOL12, NOL6, NOL9, NOP10, NOP14, NOP2, NOP56, NOP58, NSUN2, NSUN4, NSUN6, NT5C3B, NUCLEOLIN, NUDT21, NUP107, NUP133, NUP153, NUP155, NUP160, NUP188, NUP205, NUP210, NUP214, NUP35, NUP37, NUP42, NUP43, NUP50, NUP54, NUP58, NUP62, NUP85, NUP88, NUP93, NUP98, NXF1, NXF2, NXF2B, NXT1, OSGEP, PABPC1, PABPN1, PAIP1, PAN2, PAN3, PAPOLA, PARN, PATL1, PCBP1, PCBP2, PCF11, PDCD11, PDCD7, PELP1, PES1, PHAX, PHF5A, PLRG1, PNO1, PNRC2, POLDIP3, POLR2A, POLR2B, POLR2C, POLR2D, POLR2E, POLR2F, POLR2G, POLR2H, POLR2I, POLR2J, POLR2K, POLR2L, POM121, POM121C, POP1, POP4, POP5, POP7, PPIE, PPIH, PPIL1, PPIL3, PPIL4, PPIL6, PPP2CA, PPP2R1A, PPP2R2A, PPWD1, PQBP1, PRCC, PRKCA, PRKCD, PRMT5, PRORP, PRPF19, PRPF3, PRPF31, PRPF38A, PRPF4, PRPF40A, PRPF6, PRPF8, PSMA1, PSMA2, PSMA3, PSMA4, PSMA5, PSMA6, PSMA7, PSMA8, PSMB1, PSMB10, PSMB11, PSMB2, PSMB3, PSMB4, PSMB5, PSMB6, PSMB7, PSMB8, PSMB9, PSMC1, PSMC2, PSMC3, PSMC4, PSMC5, PSMC6, PSMD1, PSMD10, PSMD11, PSMD12, PSMD13, PSMD14, PSMD2, PSMD3, PSMD4, PSMD5, PSMD6, PSMD7, PSMD8, PSMD9, PSME1, PSME2, PSME3, PSME4, PSMF1, PTBP1, PUF60, PUS1, PUS3, PUS7, PWP2, QTRT1, QTRT2, RAE1, RAN, RANBP2, RBM17, RBM22, RBM28, RBM5, RBM8A, RBMX, RCL1, RIOK1, RIOK2, RIOK3, RNGTT, RNMT, RNPC3, RNPS1, RPL10, RPL10A, RPL10L, RPL11, RPL12, RPL13, RPL13A, RPL14, RPL15, RPL17, RPL18, RPL18A, RPL19, RPL21, RPL22, RPL22L1, RPL23, RPL23A, RPL24, RPL26, RPL26L1, RPL27, RPL27A, RPL28, RPL29, RPL3, RPL30, RPL31, RPL32, RPL34, RPL35, RPL35A, RPL36, RPL36A, RPL36AL, RPL37, RPL37A, RPL38, RPL39, RPL39L, RPL3L, RPL4, RPL41, RPL5, RPL6, RPL7, RPL7A, RPL8, RPL9, RPLP0, RPLP1, RPLP2, RPP14, RPP21, RPP25, RPP30, RPP38, RPP40, RPS10, RPS11, RPS12, RPS13, RPS14, RPS15, RPS15A, RPS16, RPS17, RPS18, RPS19, RPS2, RPS20, RPS21, RPS23, RPS24, RPS25, RPS26, RPS27, RPS27A, RPS27L, RPS28, RPS29, RPS3, RPS3A, RPS4X, RPS4Y1, RPS4Y2, RPS5, RPS6, RPS7, RPS8, RPS9, RPSA, RRP1, RRP36, RRP7A, RRP9, RTCB, RTRAF, SARNP, SART1, SEC13, SEH1L, SEM1, SENP3, SET, SF1, SF3A1, SF3A2, SF3A3, SF3B1, SF3B2, SF3B3, SF3B4, SF3B5, SF3B6, SKIC2, SKIC3, SKIC8, SLBP, SLU7, SMG1, SMG5, SMG6, SMG7, SMG8, SMG9, SMN1, SMN2, SMNDC1, SNRNP200, SNRNP25, SNRNP27, SNRNP35, SNRNP40, SNRNP48, SNRNP70, SNRPA, SNRPA1, SNRPB, SNRPB2, SNRPC, SNRPD1, SNRPD2, SNRPD3, SNRPE, SNRPF, SNRPG, SNRPN, SNU13, SNUPN, SNW1, SRRM1, SRRM2, SRRT, SRSF1, SRSF10, SRSF11, SRSF2, SRSF3, SRSF4, SRSF5, SRSF6, SRSF7, SRSF9, SUGP1, SUPT5H, SYF2, SYMPK, TBL3, TEX10, TFB1M, TFIP11, TGS1, THADA, THG1L, THOC1, THOC2, THOC3, THOC5, THOC6, THOC7, THUMPD1, TNFSF13, TNPO1, TP53RK, TPR, TPRKB, TRA2B, TRDMT1, TRIT1, TRMT1, TRMT10A, TRMT10C, TRMT11, TRMT112, TRMT13, TRMT44, TRMT5, TRMT6, TRMT61A, TRMT61B, TRMT9B, TRMU, TRNT1, TSEN15, TSEN2, TSEN34, TSEN54, TSLIG1, TSLIG2, TSLIG3B, TSR1, TSR3, TUT4, TUT7, TXNL4A, TYW1, TYW2, TYW3, TYW5, U2AF1, U2AF1L4, U2AF2, U2SURP, UBA52, UBB, UBC, UPF1, UPF2, UPF3A, UPF3B, URM1, USP39, UTP11, UTP14A, UTP14C, UTP15, UTP18, UTP20, UTP25, UTP3, UTP4, UTP6, WBP11, WBP4, WDR12, WDR18, WDR3, WDR33, WDR36, WDR4, WDR43, WDR46, WDR75, WDR77, WTAP, XAB2, XPO1, XPOT, XRN1, XRN2, YBX1, YWHAB, YWHAZ, ZC3H11A, ZCRB1, ZFP36, ZFP36L1, ZMAT5, ZNF473, ZRSR2

Column: 41598_2024_56391_MOESM2_ESM.xlsx-Table_S1-Unnamed_71
Genes (151): ABCB11, ABCC3, ACACA, ACACB, ACAT2, ACOT8, ACOX2, AKR1B1, AKR1B15, AKR1C1, AKR1C2, AKR1C3, AKR1C4, AKR1D1, ALB, AMACR, ARV1, BAAT, CARM1, CGA, CH25H, CHD9, CREBBP, CUBN, CYP11A1, CYP11B1, CYP11B2, CYP17A1, CYP19A1, CYP21A2, CYP24A1, CYP27A1, CYP27B1, CYP2R1, CYP39A1, CYP46A1, CYP51A1, CYP7A1, CYP7B1, CYP8B1, DHCR24, DHCR7, EBP, ELOVL6, FABP6, FASN, FDFT1, FDPS, FDX1, FDX2, FDXR, GC, GGPS1, GPAM, HELZ2, HMGCR, HMGCS1, HSD11B1, HSD11B2, HSD17B1, HSD17B11, HSD17B12, HSD17B14, HSD17B2, HSD17B3, HSD17B4, HSD17B7, HSD3B1, HSD3B2, HSD3B7, IDI1, IDI2, INSIG1, INSIG2, KPNB1, LBR, LGMN, LHB, LRP2, LSS, MBTPS1, MBTPS2, MED1, MSMO1, MTF1, MVD, MVK, NCOA1, NCOA2, NCOA6, NFYA, NFYB, NFYC, NR1H4, NSDHL, OSBP, OSBPL1A, OSBPL2, OSBPL3, OSBPL6, OSBPL7, OSBPL9, PIAS4, PLPP6, PMVK, POMC, PPARA, PTGIS, RAN, RXRA, SAR1B, SC5D, SCAP, SCD, SCP2, SEC23A, SEC24A, SEC24B, SEC24C, SEC24D, SERPINA6, SLC10A1, SLC10A2, SLC27A2, SLC27A5, SLCO1A2, SLCO1B1, SLCO1B3, SMARCD3, SP1, SQLE, SRD5A1, SRD5A2, SRD5A3, SREBF1, SREBF2, STAR, STARD3, STARD3NL, STARD4, STARD5, STARD6, SUMO2, TBL1X, TBL1XR1, TGS1, TM7SF2, TSPO, TSPOAP1, UBE2I, VDR

Column: 41598_2024_56391_MOESM2_ESM.xlsx-Table_S1-Unnamed_72
Genes (11): ASRGL1, FAH, GSTZ1, HGD, HPD, IL4I1, KYAT1, PAH, PCBD1, QDPR, TAT

Column: 41598_2024_56391_MOESM2_ESM.xlsx-Table_S1-Unnamed_73
Genes (11): ASNS, ASPA, ASPG, ASPNAT, FOLH1, GADL1, GOT1, GOT2, NAALAD2, SLC25A12, SLC25A13

Column: 41598_2024_56391_MOESM2_ESM.xlsx-Table_S1-Unnamed_74
Genes (6): ASRGL1, IL4I1, KYAT1, PAH, PCBD1, QDPR

Column: 41598_2024_56391_MOESM2_ESM.xlsx-Table_S1-Unnamed_75
Genes (14): ALDH18A1, GLS, GLS2, GLUD1, GLUD2, GLUL, GOT2, KYAT1, OAT, PYCR1, PYCR2, PYCR3, RIMKLA, RIMKLB

Column: 41598_2024_56391_MOESM2_ESM.xlsx-Table_S1-Unnamed_76
Genes (177): ABCC1, ABCD1, ACAA1, ACAA2, ACACA, ACACB, ACAD10, ACAD11, ACADL, ACADM, ACADS, ACADVL, ACBD4, ACBD5, ACBD6, ACBD7, ACLY, ACOT1, ACOT11, ACOT12, ACOT13, ACOT2, ACOT4, ACOT6, ACOT7, ACOT8, ACOT9, ACOX1, ACOX2, ACOX3, ACOXL, ACSBG1, ACSBG2, ACSF2, ACSF3, ACSL1, ACSL3, ACSL4, ACSL5, ACSL6, ACSM3, ACSM6, AKR1C3, ALDH3A2, ALOX12, ALOX12B, ALOX15, ALOX15B, ALOX5, ALOX5AP, ALOXE3, AMACR, AWAT1, CBR1, CBR4, CPT1A, CPT1B, CPT2, CRAT, CROT, CYP1A1, CYP1A2, CYP1B1, CYP2C19, CYP2C8, CYP2C9, CYP2J2, CYP2U1, CYP4A11, CYP4A22, CYP4B1, CYP4F11, CYP4F2, CYP4F22, CYP4F3, CYP4F8, CYP8B1, DBI, DECR1, DECR2, DPEP1, DPEP2, DPEP3, ECHS1, ECI1, ECI2, EHHADH, ELOVL1, ELOVL2, ELOVL3, ELOVL4, ELOVL5, ELOVL6, ELOVL7, EPHX2, FAAH, FAAH2, FADS1, FADS2, FASN, GGT1, GGT5, GPX1, GPX2, GPX4, HACD1, HACD2, HACD3, HACD4, HACL1, HADH, HADHA, HADHB, HAO2, HPGD, HPGDS, HSD17B12, HSD17B3, HSD17B4, HSD17B8, HTD2, LTA4H, LTC4S, MAPKAPK2, MCAT, MCEE, MECR, MID1IP1, MLYCD, MMAA, MMUT, MORC2, NDUFAB1, NUDT19, NUDT7, OLAH, PCCA, PCCB, PCTP, PECR, PHYH, PLA2G4A, PON1, PON2, PON3, PPARD, PPT1, PPT2, PRKAA2, PRKAB2, PRKAG2, PRXL2B, PTGDS, PTGES, PTGES2, PTGES3, PTGIS, PTGR1, PTGR2, PTGS1, PTGS2, RXRA, SCD, SCD5, SCP2, SLC22A5, SLC25A1, SLC25A17, SLC25A20, SLC27A2, SLC27A3, TBXAS1, TECR, TECRL, THEM4, THEM5, THRSP

Column: 41598_2024_56391_MOESM2_ESM.xlsx-Table_S1-Unnamed_77
Genes (19): AKT1, CALM1, COQ2, COQ3, COQ5, COQ6, COQ7, COQ9, DHFR, GCH1, GCHFR, HSP90AA1, IDH1, NOS3, PDSS1, PDSS2, PRKG2, PTS, SPR

Column: 41598_2024_56391_MOESM2_ESM.xlsx-Table_S1-Unnamed_78
Genes (38): ABHD5, AGMO, CAV1, DGAT1, DGAT2, FABP1, FABP12, FABP2, FABP3, FABP4, FABP5, FABP6, FABP7, FABP9, GK, GK2, GK3, GPAM, GPAT2, GPD2, LIPE, LPIN1, LPIN2, LPIN3, MGLL, MOGAT1, MOGAT2, MOGAT3, PLIN1, PLIN3, PNPLA4, PNPLA5, PPP1CA, PPP1CB, PPP1CC, PRKACA, PRKACB, PRKACG

Column: 41598_2024_56391_MOESM2_ESM.xlsx-Table_S1-Unnamed_79
Genes (27): AGL, CALM1, EPM2A, GAA, GBE1, GYG1, GYG2, GYS1, GYS2, NHLRC1, PGM1, PGM2, PGM2L1, PHKA1, PHKA2, PHKB, PHKG1, PHKG2, PPP1R3C, PYGB, PYGL, PYGM, RPS27A, UBA52, UBB, UBC, UGP2

Column: 41598_2024_56391_MOESM2_ESM.xlsx-Table_S1-Unnamed_80
Genes (30): ABCA6, AGRP, ATXN3, CAT, FBXO32, FOXO1, FOXO3, FOXO4, FOXO6, G6PC1, GCK, HDAC1, HDAC2, IGFBP1, INS, NPY, NR3C1, PCK1, PLXNA4, POMC, PPARGC1A, RETN, SIN3A, SIRT3, SMAD2, SMAD3, SMAD4, SOD2, SREBF1, TRIM63

Column: 41598_2024_56391_MOESM2_ESM.xlsx-Table_S1-Unnamed_81
Genes (12): PFKFB1, PFKFB2, PFKFB3, PFKFB4, PPP2CA, PPP2CB, PPP2R1A, PPP2R1B, PPP2R5D, PRKACA, PRKACB, PRKACG

Column: 41598_2024_56391_MOESM2_ESM.xlsx-Table_S3-Table_S3_Differentially_expressed_gene_associated_with_tumor_samples_and_MPCs
Genes (174): AAK1, AATF, ACAA1, ACOT7, ADCY4, AGO3, ANAPC13, AOC1, ARHGAP27, ASF1B, ATRN, AURKA, BCAR1, BICD1, BRCA1, CAB39L, CCNB2, CCNE1, CD276, CD2AP, CD86, CDC45, CDK3, CDT1, CEBPB, CENPI, CENPN, CERS6, CRABP2, CTSG, DAAM2, DBI, DNMT3B, DOCK7, E2F1, ECHDC2, EFNB1, ESF1, FADS2, FCHO1, FKBP9, FUT8, GAA, GALNT6, GANAB, GAS2L3, GGH, GINS1, GIPC1, GLA, GLIS2, GPT, GRB10, GZMB, HENMT1, HJURP, HLA-A, HLA-B, HOOK3, HPRT1, HSP90B1, IGF2, IL2RA, INMT, INSR, IQGAP3, ITGB4, KDM1B, KIF2C, KIFC2, KITLG, KNSTRN, KPNA2, KRTCAP2, LIMK1, LRRC59, MAD1L1, MAN2B1, MAP1S, MAP4K2, MBNL3, MCM3, MCM5, MEIS1, MMP9, MOB1A, MPZ, MPZL1, MSMO1, MSX2, MUC21, MVK, NCOR2, NDC1, NFATC1, NFATC3, NKX3-1, NMT1, NOL10, NPPC, NPR1, NRAS, NUF2, NUSAP1, OLA1, ORC6, PDE2A, PDE8A, PDLIM2, PER1, PIM1, PLAGL1, PLOD3, PLXNA1, PLXNA3, PML, POMK, PPP1R12C, PPP1R14A, PSMB10, PSMB3, PTPN11, RACGAP1, RDH5, REL, RELB, RFC4, RGL2, RMI1, RNASEH2A, RPA3, RPS6KA3, RRM2B, SCARB1, SCRN1, SEL1L, SETD1A, SF3A1, SIRT7, SKA3, SKP2, SLC20A1, SLC25A44, SLC39A10, SNRPB2, SNRPD1, SNRPE, SOCS1, SP100, SPAG5, SPATA13, SPRED2, SSR3, STAG2, STMN1, TAF3, TBC1D16, TCF3, TGS1, TK1, TLK1, TOM1, TSPO, TYMP, UBE2C, UBE2S, UBE2T, UBE3A, UHRF1, USP38, WDR43, WHR1, XRN2, ZDHHC20
